Paper: PMC4831844
Source: Rummagene, which extracts columns of genes from supplementary tables. Genes are given as human symbols even where the study used another organism, and not in the table's order.

Column: pcbi.1004820.s012.xlsx-Sheet1-S5_Table_A_list_of_66_genes_that_predicted_to_be_highly_functionally_related_with_NFκB1_in_multiple_biological_processes_S3_Table
Caption: such context-specific networks, we extracted the subnetworks of genes most confidently associated with NFκB (**S5 Table**)  A list of 66 genes that predicted to be highly functionally related with NFκB1 in multiple biological processes (S3 Table).(XLSX)  Click here for additional data file
Genes (65): ADRB3, G0S2, UBAP1, CRYGS, GATA6, ZFP36, PDE4B, MXD4, NEDD9, CAV2, KLF6, RASSF1, PTPN21, CXCL2, PLCD1, SELE, TP53BP2, LAMA3, JUNB, FGF7, MKNK1, IL18R1, MTF1, TACSTD2, CCL20, TXNIP, RELB, LYPD3, ZC3H12A, PNRC1, ATF3, TRIP10, SLC9A8, IKBKB, PFKFB3, STC1, PDZK1IP1, MAP3K8, SPRY1, NFKBIE, HIVEP1, SLC39A8, TRIB1, SLC7A2, MANBA, WASF2, ETS2, GCH1, DNMBP, MSC, CXCL8, NR4A2, IRF2, PANX1, SLCO2A1, CXCL3, CDC42SE1, NFKBIA, SERPINB2, DUSP5, SYTL2, TRAF1, ICAM1, IER3, ZNF274

Column: pcbi.1004820.s016.xlsx-Sheet1-Unnamed_1
Caption: of 28 pairs of NFκB proteins not reported to interact in BioCarta (True Negatives; **S9 Table**)  To estimate the number of true negatives (TN), we compared our predictions with 28 non-existing edges in the NFκB signaling pathway in BioCarta.(XLSX)  Click here for additional data file
Genes (12): TNFAIP3, TRADD, TRAF2, IL1A, IKBKG, CHUK, TNF, MAP3K14, TRAF6, FADD, MAP2K1, IKBKB

Column: pcbi.1004820.s015.xlsx-Sheet1-Unnamed_1
Caption: signaling pathway in BioCarta or in the literature of 81% and precision of 67% (**S8 Table**)  To estimate the true positive rate and precision of our predictions, we compared with 31 known biomolecular mechanisms extracted from the NFκB signaling pathway in BioCarta (BioCarta.com, BioCarta LLC).For each gene pair with a known mechanism from BioCarta we extracted their corresponding predicted mechanism(s) from our corresponding predicted interaction networks (using a threshold at 0.96 as this value representing the top 5% highest-confidence gene interactions). By comparing known mechanisms with their corresponding predictions, we estimated the number of true positives (TP), which are predictions that match the known mechanisms, and false positives (FP), which are predictions that are not among the known mechanisms.(XLSX)  Click here for additional data file
Genes (16): IKBKG, NFKBIB, CHUK, TNF, NFKBIA, TRADD, NFKBIE, IKBKB, FADD, TRAF2, RELA, IL1A, TRAF6, MAP2K1, TNFAIP3, MAP3K14

Column: pcbi.1004820.s017.xlsx-Sheet1-Unnamed_1
Caption: 50 known NFκB interaction mechanisms from the literature (NCBI) with our predictions (see Methods; **S10**)  To estimate the true positive rate and precision of our predictions, we compared 25 known biomolecular mechanisms for the NFκB1 gene as extracted from the NCBI gene catalogue (http://www.ncbi.nlm.nih.gov/gene?db=gene&report=generif&term=4790 accessed 9/20/2013) which were also absent from the gold standard.We again extracted all high-confidencemechanisms for all gene pairs at a threshold level of 0.96 representing the top 5% highest-confidence gene interactions.(XLSX)  Click here for additional data file
Genes (21): BMI1, SND1, SNAI1, IFIT3, NFE2L2, TSC22D3, TGM2, MEN1, SMAD7, GATA6, BCL2, IFRD1, LTA, CIRBP, TGFB1, CD40, NOTCH1, STAT6, HMGA2, LYL1, ZAP70

Column: pcbi.1004820.s022.xlsx-Sheet1-Unnamed_1
Caption: co-expressed in the TCGA dataset, while <10% of randomly chosen low-confidence predictions were co-expressed (**S15 Table**)  We compared our predictions with co-expression relationships inferred from the TCGA dataset (see Methods).(A) Comparison of all high-confidence predictions from the novel NFκB pathway (Fig 2) with co-expression values as retrieved from the TCGA dataset, revealing 70% of all predicted high-confidence interactions in this pathway to be co-expressed in the TCGA dataset as well. (B) Comparison of random negative predictions from the genome (1:1 positive:negative ratio) with co-expression values as retrieved from the TCGA dataset, revealing that <10% randomly chosen low-confident predictions were significantly co-expressed in the TCGA dataset. For visualization see S6 and S7 Figs.(XLSX)  Click here for additional data file
Genes (51): NFKBIE, ACTR2, CACNA1F, OR51A2, NFKB1, PALMD, NEDD9, LIF, RELB, RRAD, SLC44A4, RELA, NIPBL, ZMYM2, TICAM1, REL, TRIB1, ITPRIP, NFKBIA, IKBKB, PFKFB3, JUNB, IL4R, TOMM40L, TNFAIP3, PTX3, LYPD6, G2E3, NFKB2, CXCL1, IER2, CXCL2, TAS1R3, KLF6, PLEKHG1, DUSP2, PRKAA1, ATF3, STX11, IL18R1, IER3, SELE, MAP3K8, ZFP36, IKBKG, NR4A2, DUSP5, CPLX4, PTGS2, STAT3, TYROBP

Column: pcbi.1004820.s018.xlsx-Sheet1-Unnamed_1
Caption: NFκB interaction mechanisms from the literature (NCBI) with our predictions (see Methods; S10 and **S11**)  To estimate the true positive rate and precision of our predictions, we compared 25 known biomolecular mechanisms for the TNF gene as extracted from the NCBI gene catalogue (http://www.ncbi.nlm.nih.gov/gene?db=gene&report=generif&term=7124 accessed 09/20/2013) which were also absent from the gold standard.We again extracted all high-confidencemechanisms for all gene pairs at a threshold level of 0.96 representing the top 5% highest-confidence gene interactions.(XLSX)  Click here for additional data file
Genes (17): PPARA, AKT1, ETS1, GSK3B, FOXP3, SIRT1, CASP8, TGFB1, IL33, GADD45G, VEGFA, CASP4, ADORA2A, CDX2, PML, SNX9, SOCS1

Column: pcbi.1004820.s024.xlsx-Sheet1-Unnamed_1
Caption: (11%) previously known, 29 (26%) supported by existing literature, and 70 (63%) novel predictions (**S17 Table**)  Comparison of predicted mechanisms in the NFκB pathway (Fig 2) with existing knowledge based on (A) gold standard and (B) literature comparison.For some predicted interactions, there is no such interaction known, but there is evidence that both interactors are upregulated together (C). Here, out of 112 predicted mechanisms, we observed 13 (11%) to be present in the gold standard, while 29 (26%) were confirmed in the literature, and 18 (16%) were reported to be coregulated.(XLSX)  Click here for additional data file
Genes (40): CXCL1, NFKBIA, REL, NFKB2, STX11, RRAD, PALMD, ATF3, BIRC3, TRIB1, STAT3, MAP3K8, IRF1, LIF, NEDD9, DUSP2, NR4A2, CHUK, IL4R, IER3, PTGS2, IER2, NFKB1, PFKFB3, KLF6, CXCL2, NFKBIE, SELE, CCL8, RELA, DUSP5, PTX3, TICAM1, RELB, TNFAIP3, JUNB, IKBKG, AREG, ZFP36, IL18R1
